Paper: PMC11929638
Source: Rummagene, which extracts columns of genes from supplementary tables. Genes are given as human symbols even where the study used another organism, and not in the table's order.

Column: 10528_2024_Article_10696.nxml-Table_4-mRNA_name
Genes (11): ALB, AQP8, CEACAM6, CELA2A, GPRC5A, MMP11, OCA2, PNLIPRP1, POSTN, SERPINI2, SLC6A14

Column: 10528_2024_Article_10696.nxml-Table_6-mRNAs
Genes (10): ALDH6A1, CDH11, FN1, MET, PLEK, PPARG, TBL1XR1, TCF4, VCAN, ZEB1

Column: 10528_2024_10696_MOESM3_ESM.xlsx-Sheet1-Online_source_3_1613_DEmRNAs_between_pancreatic_cancer_samples_and_non-tumorous_samples
Genes (1607): ABAT, ABCC6, ABCC8, ABHD17C, ABLIM3, ABRACL, ACACB, ACADL, ACAT1, ACER3, ACSL5, ACSM6, ACSS1, ACTA2, ACTB, ACTG2, ACTN1, ACTR3, ADAM10, ADAM12, ADAM17, ADAM19, ADAMTS12, ADAMTS17, ADAMTS4, ADAMTS5, ADAMTSL3, ADARB2, ADCY1, ADCY7, ADGRF1, ADGRL4, ADGRV1, ADHFE1, AEBP1, AGMO, AGR2, AGR3, AGT, AHNAK2, AHR, AIM2, AK4, AKAP7, AKR1B10, AKR1B15, AKR7A3, ALB, ALDH1A1, ALDH1L1, ALDH6A1, ALDOC, ALKAL2, ALOX5, ALOX5AP, ALX4, AMBP, AMHR2, AMIGO2, AMN, AMY2B, ANAPC16, ANGEL1, ANGPT2, ANGPTL2, ANKEF1, ANKRD22, ANKRD53, ANLN, ANO1, ANOS1, ANPEP, ANTXR1, ANTXR2, ANXA1, ANXA10, ANXA2, ANXA9, AOC1, AOC3, AOX1, APOBEC1, APOBEC2, APOC1, APOE, APOH, AQP1, AQP7, AQP8, AQP9, ARAP2, AREG, ARHGAP15, ARHGAP26, ARHGAP42, ARHGDIB, ARHGDIG, ARL14, ARL4C, ARMC9, ARPIN, ARRDC3, ARSL, ASAP1, ASB16, ASPHD2, ASPM, ASPN, ATAD2, ATAD3C, ATL3, ATOSB, ATP10A, ATP10B, ATP11B, ATP1A3, ATP1B2, ATP1B3, ATP2C2, ATP4A, AVP, AZGP1, AZU1, B3GALNT2, B3GALT4, B3GNT3, B3GNT5, B4GALT5, B9D1, BACE1, BAG2, BAIAP3, BANF2, BANK1, BASP1, BATF, BCAS1, BCL2A1, BDKRB1, BEGAIN, BEX1, BEX2, BGN, BHLHA15, BHLHE40, BIK, BIRC3, BLM, BLZF1, BMAL2, BMP8A, BMPR2, BNC2, BNIP2, BNIP3, BNIP3L, BNIP5, BORA, BRSK2, BSPRY, BST1, BST2, BTG2, BTK, BTN3A2, BUB1, BUB1B, BZW1, C11orf96, C15orf61, C16orf54, C19orf33, C19orf73, C1GALT1, C1QA, C1QB, C1QC, C1QL1, C1R, C1S, C1orf54, C1orf56, C2CD4B, C3, C3AR1, C5, CA12, CA13, CA4, CALCRL, CALD1, CALML6, CAMK2N1, CAMK2N2, CAMSAP2, CAPG, CAPN5, CAPN8, CAPRIN2, CAPZA1, CAPZB, CASKIN1, CATIP, CAVIN1, CBFA2T3, CBLB, CBR3, CBS, CBX7, CCDC102B, CCDC110, CCDC14, CCDC198, CCDC69, CCDC70, CCDC78, CCKBR, CCL13, CCL18, CCL19, CCL20, CCN2, CCNA2, CCNB1, CCNB2, CCR1, CD109, CD1A, CD248, CD300A, CD300LF, CD38, CD3G, CD48, CD52, CD53, CD55, CD68, CD9, CDC42EP4, CDC6, CDCA5, CDCA7, CDCP1, CDH11, CDH13, CDH17, CDH2, CDH22, CDH3, CDH6, CDIP1, CDK1, CDKN3, CEACAM1, CEACAM5, CEACAM6, CEACAM7, CEL, CELA2A, CELA2B, CELA3A, CELA3B, CELSR1, CEMIP, CENPF, CENPK, CENPU, CENPW, CEP135, CEP164, CEP170, CEP55, CERS4, CFAP68, CFAP91, CFB, CFH, CFTR, CGNL1, CH25H, CHAC1, CHAD, CHDH, CHI3L1, CHML, CHRM3, CHRNB1, CHST13, CHST9, CIDEC, CIMAP1B, CIMAP3, CITED4, CKMT1A, CKS2, CLDN10, CLDN11, CLDN18, CLDN23, CLDN3, CLDN4, CLDND2, CLEC2D, CLEC5A, CLIC3, CLIC4, CLIC5, CLMP, CLPS, CLPSL1, CLPSL2, CLRN3, CLTC, CMTM8, CNEP1R1, CNIH3, CNIH4, CNKSR3, CNN1, COA3, COCH, COL10A1, COL12A1, COL16A1, COL17A1, COL1A1, COL1A2, COL22A1, COL27A1, COL3A1, COL4A1, COL4A2, COL5A1, COL5A2, COL6A1, COL6A3, COL7A1, COL8A1, COL8A2, COL9A3, COMP, COMTD1, COQ8A, CORO1C, CORO2A, COTL1, COX6A2, COXFA4L3, CP, CPA1, CPA2, CPB1, CPNE2, CPNE8, CRABP2, CRACR2B, CRIP1, CRIP2, CRIPT, CRISPLD2, CRLF3, CROCC, CRYBG2, CSDC2, CSGALNACT2, CST1, CST2, CST6, CSTB, CTH, CTHRC1, CTLA4, CTNND2, CTRB2, CTRC, CTRL, CTSC, CTSK, CTSS, CTSV, CTTNBP2, CTTNBP2NL, CUZD1, CXCL10, CXCL13, CXCL14, CXCL3, CXCL5, CXCL8, CXCL9, CXCR4, CXXC4, CYB5A, CYB5R2, CYBB, CYBRD1, CYP1B1, CYP2C18, CYP2C19, CYP2C9, CYP2S1, CYP3A5, CYP4F3, CYS1, CYTH3, DAPL1, DAPP1, DCBLD1, DCBLD2, DCDC2, DCN, DCUN1D1, DDR2, DDX60, DDX60L, DEFB1, DEFB4A, DGKA, DHFR, DHRS12, DIRAS1, DIRAS3, DKK1, DLGAP5, DLK1, DNAH2, DNAJB1, DNAJC13, DNAJC4, DNASE1, DOCK10, DOCK11, DOCK2, DOCK5, DOCK8, DOK5, DPEP1, DPP10, DPP4, DPP6, DPT, DPYSL3, DPYSL4, DSE, DSG3, DTL, DTNA, DTX3L, DUOX2, DUSP15, DUSP5, E2F3, E2F7, ECHDC2, ECHDC3, ECM1, ECM2, ECT2, EDIL3, EDNRA, EEF1AKMT4-ECE2, EFNB1, EFNB2, EGF, EGLN3, EHBP1L1, EIF3L, EIF4EBP1, ELAPOR1, ELF4, ELK3, ELOVL5, EMB, EMP1, EMP3, ENKD1, ENO1, ENPP1, ENTPD1, ENTPD3, EPB41L4B, EPCIP, EPHA2, EPHA4, EPHB3, EPHX1, EPHX2, EPHX4, EPN3, EPS8, EPSTI1, ERBB4, ERC2, EREG, ERI1, ERO1A, ERO1B, ERP27, ETV1, EVI2B, EXOC5, F11, F13A1, F2R, F2RL2, F5, FA2H, FABP4, FAM131C, FAM174B, FAM181B, FAM3B, FAM3D, FAM91A1, FANCI, FAP, FAR1, FAR2, FAS, FAT1, FBN1, FBP2, FBXL7, FBXO2, FBXO32, FBXW12, FCER1G, FCGR1A, FCGR2A, FERMT1, FFAR1, FGD5, FGD6, FGF12, FGF7, FGFBP1, FGL1, FHOD3, FIBIN, FITM1, FKBP14, FLRT2, FLRT3, FLT3, FN1, FN3K, FNDC1, FOSL2, FOXA1, FOXA3, FOXE3, FOXF2, FOXL1, FOXQ1, FPR3, FRMD5, FRMD6, FRYL, FSCN1, FSTL1, FSTL3, FUNDC2, FUT1, FXYD3, FYB1, GABRP, GALNT17, GALNT5, GAMT, GAPDH, GAREM1, GAS2, GAS2L3, GATA4, GATM, GBP1, GBP2, GBP3, GBP4, GBP5, GBP7, GCAT, GCC2, GCNT3, GDA, GDF10, GDPD5, GEM, GFPT2, GGACT, GGT6, GHRH, GINS1, GIPC2, GJA1, GJB1, GJB2, GJC3, GLA, GLCE, GLI2, GLI3, GLIPR1, GLS2, GLT8D2, GLYATL1, GMFB, GMFG, GMNN, GMPR, GNA13, GNB4, GNMT, GNPTAB, GNS, GOLIM4, GP2, GPC6, GPCPD1, GPHA2, GPNMB, GPR137B, GPR171, GPR183, GPR25, GPR87, GPRC5A, GPSM1, GPSM2, GPT2, GPX2, GPX8, GRAMD1B, GRB14, GREM1, GRIK5, GRN, GRPR, GSDMB, GSTA1, GSTA2, GSTA3, GSTA5, GSX1, GTF2H3, GUCA1C, GZMA, GZMK, H1-5, H2AC8, H3C15, H3C2, HAND2, HAPLN3, HAS2, HAVCR2, HBEGF, HBQ1, HCN1, HEATR5A, HELLS, HES6, HEXD, HEYL, HHEX, HID1, HIF1A, HINT2, HK2, HKDC1, HLA-B, HLA-DMA, HLA-DMB, HLA-DPA1, HLA-DPB1, HLA-DQB1, HLA-DRB1, HLA-F, HMCN1, HMX1, HOGA1, HOMER2, HOXA13, HOXB2, HOXB3, HOXB5, HOXB6, HOXC8, HPGD, HPGDS, HPN, HRH3, HS3ST1, HS6ST2, HS6ST3, HSD17B6, HSD17B8, HSPA5, HSPA6, HSPB9, HSPG2, HSPH1, HTR3E, HTRA3, HUNK, IAPP, IBSP, ICAM1, IDO1, IER5, IFI16, IFI27, IFI30, IFI44, IFI44L, IFI6, IFIT1, IFIT2, IFIT3, IFIT5, IFITM1, IFITM2, IFNGR1, IFT20, IGF2BP3, IGFBP1, IGFBP2, IGFBP3, IGFBP4, IGFBP5, IGFBP7, IGFN1, IGSF6, IL13RA1, IL1R1, IL1R2, IL1RAP, IL1RN, IL20RB, IL22RA1, IL23A, IL2RA, IL7, IL7R, IMPA2, INHBA, INHBB, INPP4B, IRAK3, IRF8, IRF9, IRX5, ISG15, ISLR, ISM1, ITGA1, ITGA11, ITGA2, ITGA3, ITGA4, ITGAX, ITGB3, ITGB6, ITGBL1, ITIH3, ITPR3, ITPRIP, JADE1, JAK2, JAK3, JCHAIN, JMJD1C, JPT1, KANK4, KBTBD2, KCNC3, KCND2, KCNE5, KCNJ16, KCNJ5, KCNJ8, KCNK1, KCNK3, KCNMB4, KCNN4, KCTD10, KCTD16, KCTD20, KIAA1549L, KIF11, KIF12, KIF14, KIF1A, KIF20A, KIF23, KIF26A, KIF26B, KIF4A, KIRREL2, KITLG, KLB, KLF1, KLF11, KLF15, KLF2, KLF5, KLF7, KLHL6, KLK1, KLKB1, KNL1, KNTC1, KPNA2, KRT17, KRT19, KRT23, KRT6A, KRT6B, KRT6C, KRTAP10-10, KRTAP10-12, KRTAP10-8, KRTAP12-1, KRTAP23-1, KRTAP6-1, KYNU, LAIR1, LAMA3, LAMA4, LAMB3, LAMC2, LAMP5, LAPTM5, LARGE2, LAYN, LBH, LCE1A, LCE1F, LCN2, LCP1, LCP2, LDLRAP1, LEF1, LEFTY1, LEMD1, LENG9, LGALS1, LGALS2, LGALS3BP, LGALS4, LGALS9C, LGR5, LHB, LHFPL2, LHX3, LIF, LIMA1, LIMS1, LIPH, LMF2, LMO3, LMO7, LNPK, LONRF2, LOX, LOXL1, LOXL2, LPAR6, LPCAT2, LRFN4, LRIG1, LRP1, LRRC66, LRRC8C, LTBP1, LTBP2, LUM, LXN, LY6E, LY75, LY86, LYZ, MACC1, MACROD1, MAFA, MAL2, MALL, MAMSTR, MANSC1, MAP1B, MAP3K21, MAP3K8, MAP6D1, MAP7D1, MAPK6, MAPK8IP1, MAT1A, MATN3, MB21D2, MBOAT1, MBOAT2, MCEMP1, MCM6, MCOLN3, MCU, MCUB, MEDAG, MEFV, MEGF6, MELK, MESP1, MET, METRN, MFAP5, MFSD6L, MGLL, MGP, MIA, MIA3, MICAL2, MICALL2, MICB, MIS18BP1, MIXL1, MKI67, MLLT11, MLYCD, MMD, MMP1, MMP10, MMP11, MMP12, MMP14, MMP2, MMP3, MMP7, MND1, MOB1A, MOS, MOXD1, MPP7, MPZL2, MR1, MRC2, MS4A14, MSN, MSR1, MSRB1, MST1R, MT-ND6, MT1E, MT1F, MT1G, MT1H, MT1M, MT1X, MTMR11, MTUS2, MUC13, MUC17, MUC4, MUC6, MUCL3, MX1, MX2, MXD1, MXRA5, MXRA8, MYB, MYEOV, MYH7, MYL12A, MYLK2, MYO1E, MYOF, MYRIP, NAA50, NAB1, NABP1, NAGA, NALCN, NALF1, NCAPG, NCF2, NCK1, NCKAP1L, NDC80, NECTIN4, NEK2, NEURL1, NEURL1B, NFE2L3, NIBAN1, NINJ2, NKD2, NMI, NMNAT3, NMU, NNMT, NOD2, NOS1, NOSIP, NOX4, NPB, NPC1, NPHS1, NPM2, NPR3, NPTX1, NPTX2, NQO1, NR0B2, NR5A2, NRCAM, NREP, NRG4, NRP2, NRTN, NT5C2, NT5E, NTM, NTRK2, NUAK1, NUCB2, NUFIP2, NUMBL, NUPR2, NUSAP1, OAS1, OAS2, OAS3, ODAM, OLFM4, OLFML1, OLFML2B, OLR1, OMD, ONECUT1, OPN3, OR1D5, OR2A14, OR5H1, OR8D4, OR8H3, OSBPL10, OSBPL3, OSTF1, OXTR, P2RX1, P4HB, PABPC4, PACSIN1, PACSIN2, PADI1, PAH, PAIP2B, PAK2, PALLD, PANX1, PARD6A, PARM1, PARP14, PARP4, PARPBP, PATL1, PBK, PBX4, PCBD1, PCDH18, PCDH7, PCSK5, PCYT1B, PDCD1LG2, PDCD4, PDGFRB, PDIA2, PDK4, PDPN, PDX1, PDZK1, PEBP4, PELI1, PELI2, PERP, PEX5L, PEX7, PFKP, PGAM1, PGGHG, PGM2, PGM2L1, PGP, PHGDH, PHGR1, PHLDA2, PHTF2, PHYHD1, PHYHIPL, PI15, PI3, PIEZO1, PIF1, PIGR, PIK3CG, PIM1, PITX3, PKIG, PKM, PKNOX2, PKP3, PLA2G12A, PLA2G1B, PLA2G7, PLAAT2, PLAAT4, PLAAT5, PLAC8, PLAT, PLAU, PLAUR, PLEK, PLEK2, PLEKHG1, PLEKHH3, PLEKHO1, PLIN2, PLIN5, PLOD2, PLPP4, PLS1, PLXDC1, PLXDC2, PLXNA2, PLXNC1, PM20D1, PMAIP1, PMP22, PNLIP, PNLIPRP1, PNLIPRP2, PNP, PNPLA5, POC1B, POF1B, POGLUT2, POGLUT3, PON2, POSTN, POU2F2, PPARG, PPP1R14C, PPP1R1A, PPP1R2, PRADC1, PRAG1, PRDM1, PRDM13, PRDX4, PRELID3B, PRKCI, PRKD3, PRLR, PROS1, PROX1, PRR15L, PRRX1, PRRX2, PRSS1, PRSS16, PRSS23, PRSS3, PSAT1, PSMD1, PSMD14, PSMD6, PTF1A, PTGER2, PTGER4, PTGIS, PTGS2, PTK6, PTPN12, PTPN22, PTPRC, PTPRN, PTPRN2, PTPRR, PTTG1, PXDN, PXMP2, PYGB, QPRT, RAB23, RAB26, RAB31, RAB3D, RAB42, RAB8B, RACGAP1, RADIL, RAI14, RALB, RAMP1, RARRES1, RARRES2, RASAL2, RASL10B, RASSF2, RAX, RB1, RBMS1, RBP1, RBPJL, RCN1, RCN3, RDH12, RECQL, REEP3, REG1A, REG1B, RELB, RESF1, RFLNA, RFTN1, RGN, RGS1, RGS16, RHBDL2, RHBG, RHPN2, RIMS1, RIPK2, RIT1, RNASE1, RNASE6, RND3, RNF145, RNF183, RNF186, RNF19B, RNF212, ROCK1, ROR2, RP2, RPH3AL, RPL37, RPL3L, RSAD2, RTKN2, RTN4RL2, RTP4, RUNX1, RYR2, S100A10, S100A11, S100A14, S100A16, S100A2, S100A4, S100A6, S100P, SACK1B, SACK1D, SAMD9, SAMD9L, SAMSN1, SARDH, SCAMP5, SCD, SCD5, SCEL, SCGB1C1, SCGB1D2, SCGB3A1, SCGN, SCHIP1, SCIN, SCTR, SDR16C5, SEC11C, SEC23A, SEC23IP, SEL1L, SELPLG, SEMA3A, SEMA3C, SEMA7A, SERP1, SERPINA1, SERPINA4, SERPINA5, SERPINA6, SERPINB3, SERPINB4, SERPINB5, SERPINB9, SERPINE2, SERPINH1, SERPINI2, SFN, SFRP2, SFRP4, SFRP5, SFT2D2, SFTA2, SFTPD, SFXN2, SGIP1, SGPP2, SH3BGRL3, SH3KBP1, SH3PXD2A, SH3PXD2B, SHC3, SHCBP1, SHISA2, SIDT2, SIM1, SIRAL1, SIX2, SKAP2, SKIL, SLAMF7, SLAMF8, SLC12A2, SLC16A10, SLC16A11, SLC16A12, SLC16A3, SLC16A4, SLC16A6, SLC17A4, SLC1A1, SLC1A2, SLC20A1, SLC22A23, SLC22A3, SLC22A4, SLC24A3, SLC25A12, SLC25A15, SLC25A20, SLC25A22, SLC25A34, SLC25A47, SLC2A1, SLC2A11, SLC2A3, SLC30A2, SLC35A3, SLC35F2, SLC37A1, SLC38A3, SLC38A5, SLC3A1, SLC41A1, SLC43A1, SLC44A1, SLC44A4, SLC4A4, SLC4A7, SLC5A3, SLC6A14, SLC6A6, SLC7A2, SLC8A2, SLC9A9, SLC9B2, SLFN12, SLFN13, SLFN5, SLMAP, SLPI, SMC4, SMC6, SMG1, SMPD3, SMPDL3B, SMS, SNAI2, SNCAIP, SNCB, SNTA1, SNX10, SOX11, SP140, SP140L, SP8, SPACA3, SPAG4, SPARC, SPATA21, SPC25, SPDL1, SPINK1, SPON1, SPRED1, SPRR1A, SPRR1B, SPSB4, SPTLC2, SPX, SQLE, SRGN, SRM, SRPRB, SRPX2, SSC4D, SSR1, SSR4, SSTR3, ST6GALNAC1, STAMBPL1, STARD4, STC2, STEAP1, STIL, STING1, STK17B, STK38, STK38L, STMN2, STON1, STS, STX7, STXBP6, STYK1, SUCNR1, SULF1, SULF2, SUSD2, SV2B, SYBU, SYCN, SYNGR1, SYNGR4, SYP, SYPL2, SYT11, SYT13, SYT15, SYTL1, TACC3, TAP1, TBC1D2, TBC1D24, TBK1, TBL1XR1, TCEA3, TCF4, TCN1, TDO2, TENT5C, TEP1, TF, TFF1, TGFBI, TGFBR1, TGM2, THBS1, THBS2, THY1, TIGAR, TIMP1, TIMP2, TIMP3, TLR2, TM4SF1, TM7SF2, TMC5, TMED6, TMEM119, TMEM125, TMEM154, TMEM158, TMEM176A, TMEM198, TMEM200A, TMEM266, TMEM45A, TMEM45B, TMEM47, TMEM52, TMEM87B, TMEM97, TMOD3, TMPRSS4, TMPRSS9, TMSB10, TMT1A, TMTC3, TNC, TNFAIP2, TNFAIP3, TNFAIP6, TNFRSF10D, TNFRSF11B, TNFRSF21, TNFSF10, TNFSF4, TNFSF9, TNS4, TOP2A, TOR4A, TPM4, TPRG1, TPRN, TPST2, TPX2, TRAF3IP3, TRAT1, TREM1, TRERF1, TRHDE, TRIM15, TRIM16, TRIM22, TRIM29, TRIM31, TRIM46, TRIM50, TRIM59, TRIO, TRPC1, TRPS1, TRPV6, TSHZ2, TSHZ3, TSKU, TSPAN1, TSPAN5, TSPAN8, TTYH1, TUBA1A, TUBA1B, TUBA1C, TUBA4A, TUBB, TUBB3, TUBB6, TWIST1, TWSG1, TXNDC9, TYMS, UACA, UBA6, UBASH3B, UBE2D1, UBE2T, UBL4B, UGCG, ULBP2, ULK1, UNC5B, UNC79, UTF1, VASP, VAV1, VCAN, VCX2, VCY, VDR, VEGFC, VEPH1, VILL, VIPR2, VNN1, VPS37D, VSIG1, VSIG2, VTCN1, WDHD1, WDR86, WFDC2, WIPF1, WNK2, WNT10A, WNT5A, XDH, XK, XRCC4, YIPF2, YJEFN3, YWHAH, ZBED2, ZBTB1, ZBTB46, ZC3HAV1L, ZEB1, ZFHX4, ZFPM2, ZG16, ZG16B, ZNF267, ZNF28, ZNF395, ZNF444, ZNF462, ZNF469, ZNF503, ZNF521, ZNF532, ZNF575, ZNF703, ZNF710, ZNFX1

Column: 10528_2024_10696_MOESM4_ESM.xlsx-Sheet1-Unnamed_2
Genes (69): ABAT, ADAMTSL3, ALDH6A1, ALX4, ANPEP, ARAP2, B3GALNT2, BEGAIN, BMPR2, BRSK2, BTG2, CBFA2T3, CBX7, CDH11, CGNL1, CITED4, CLIC4, CLTC, CORO1C, CSGALNACT2, CTH, CTNND2, DCBLD2, DCUN1D1, DPYSL4, DTNA, E2F3, FIBIN, FN1, FOXF2, FRMD5, FRMD6, GAREM1, GPSM1, HCN1, JADE1, KCNK3, KCTD20, KLF7, LMO7, LRIG1, MET, NR5A2, NUFIP2, PCYT1B, PGM2L1, PLEK, PPARG, PTGER4, RACGAP1, SCAMP5, SEC23IP, SIRAL1, SLC25A15, SLC44A1, SLC4A4, SNCB, SSR1, STC2, TBK1, TBL1XR1, TCF4, TRPS1, UBE2D1, VCAN, VTCN1, WIPF1, ZEB1, ZNF395
